Paper: PMC5374415
Gene lists read by software from the paper's tables and supplementary files (Rummagene). Names were converted to human gene symbols, whatever the organism studied; row order is not kept.

Column: pharmaceuticals-10-00011.nxml--Kinase
Caption: to PhosphoSitePlus, making it the second most pleiotropic member of the kinome (see also **Table 1**)  Presence of the CK2 consensus S/T-x-x-E/D/pS/pT at the phosphosites generated by the most pleiotropic protein kinases. Calculated from the PhosphoSitePlus database [13]. Only the 24 most pleiotropic kinases have been considered. “%” expresses the percentage of phosphosites generated by each individual kinase where the CK2 consensus is presentPKACACK2A1PKCACDK2CDK1ERK2ERK1Akt1GSK3BATMPLK1P38ACAMK2AChk1CDK5JNK1PKCDAurBAMPKA1PKCBCK1ADNAPKPKCEmTOR
Genes (18): ATM, AURKB, CAMK2A, CDK1, CDK2, CDK5, CSNK2A1, GSK3B, MAPK1, MAPK3, MAPK8, PLK1, PRKACA, PRKCA, PRKCB, PRKCD, PRKCE, PRKDC
